Paper: PMC7918089
Gene lists read by software from the paper's tables and supplementary files (Rummagene). Names were converted to human gene symbols, whatever the organism studied; row order is not kept.

Column: ijms-22-01801.nxml--GENE_NAME
Caption: found a negative relationship between expression levels of miR-181a/b and eighteen predicted target genes (**Table 4**)  Correlation of miR181a and b expression and target genes in melanoma patientsANKRD13CARID2ARL5AATG7ATL3CCNKLRRC32NAA50PAWRPDCD6IPSLC16A7SS18L1TFAMTMEM134TMF1UBP1ZFP36L1ZNF791
Genes (18): ANKRD13C ARID2 ARL5A ATG7 ATL3 CCNK LRRC32 NAA50 PAWR PDCD6IP SLC16A7 SS18L1 TFAM TMEM134 TMF1 UBP1 ZFP36L1 ZNF791
